Source: Rummagene, which extracts columns of genes from supplementary tables. Genes are given as human symbols even where the study used another organism, and not in the table's order.

Genes (8): IGF1 SCD ACACA CAT FASN BTN1A1 GAPDH PRDX2
Column: 12917_2024_Article_3959.nxml-Table_1-Gene

Paper: PMC10936106
